Paper: PMC8190929
Source: Rummagene, which extracts columns of genes from supplementary tables. Genes are given as human symbols even where the study used another organism, and not in the table's order.

Column: ao1c01183.nxml--name
Caption: obtained, which were MYC, VEGFA, STAT3, EGFR, CCND1, CASP3, MAPK1, IL6, HRAS, and PTEN (**Table 3**)  Key Targets of QZD in the Treatment of Colon CanceraMYCVEGFASTAT3EGFRCCND1CASP3MAPK1IL6HRASPTEN
Genes (10): MYC, CCND1, IL6, VEGFA, MAPK1, CASP3, PTEN, EGFR, STAT3, HRAS
